Paper: PMC11657174
Source: Rummagene, which extracts columns of genes from supplementary tables. Genes are given as human symbols even where the study used another organism, and not in the table's order.

Column: 13287_2024_4106_MOESM1_ESM.pdf-0-1_3up
Genes (47): CHAF1A, UBE2C, PCLAF, MCM3, KIFC1, LMNB1, GINS2, CIP2A, MCM10, TPX2, MCM4, CCNB1, KIF20B, PTTG1, CLSPN, SMC2, PRR11, KIF20A, FXYD6, LDHA, MAD2L1, H4C3, KIF2C, CDCA8, NASP, AURKA, UHRF1, AURKB, TOP2A, TMEM97, DTL, TMSB15A, CENPE, ASPM, RRM2, HMGB2, CDK1, ATAD2, KIF15, CDCA7, E2F1, DLGAP5, CKS1B, CDC20, NCAPH, CDC6, MKI67

Column: 13287_2024_4106_MOESM1_ESM.pdf-0-1down
Genes (7): ABCA12, ATG9B, S100A8, GADD45G, FABP5, RNASE1, IVL

Column: 13287_2024_4106_MOESM1_ESM.pdf-0-1up
Genes (37): SCCPDH, DBF4, SUV39H1, NEK2, CEP55, FBXO17, CDC45, CCDC18, CDC25B, HROB, H1-3, ODC1, TACC3, CYB5R2, POC1A, DSCC1, RECQL4, INCENP, TCF7, MYOZ3, CD320, MSH6, ECT2, USP13, CHTF18, CEP135, SPON1, PRC1, MNS1, BARD1, MYB, PHF19, TK1, MYBL2, SPAG5, POLQ, HELLS

Column: 13287_2024_4106_MOESM1_ESM.pdf-0-2_3down
Genes (5): BLOC1S2, PPM1D, DDB2, PHLDA3, PHPT1

Column: 13287_2024_4106_MOESM1_ESM.pdf-0-2down
Genes (5): S100A9, SERPINB4, PDLIM1, IGFL2, PYHIN1

Column: 13287_2024_4106_MOESM1_ESM.pdf-0-3down
Genes (24): PHLDA1, OSBPL3, SRPX2, IER5, OPTN, YBX3, RAP2B, EGFR, CTSD, GADD45A, H2AJ, TENT5A, LRPAP1, LRP10, VPS13C, SESN2, PBXIP1, ITM2B, PGPEP1, SYTL1, TNFAIP3, MMP2, MIEN1, TRIAP1

Column: 13287_2024_4106_MOESM1_ESM.pdf-0-3up
Genes (35): NR2F1, EMP2, SFRP1, HAUS1, FADS1, DPYSL2, SMC1A, TPI1, RRM1, DHFR, IRX3, KLHL23, ERG, MCM7, FRZB, ENO1, HMGN2, DHCR24, MTHFD1, RANBP1, DEK, RFLNB, VRK1, TUBB2B, H2AZ1, GPI, USP1, GJC1, SEPTIN6, EZH2, HMGB3, AMOT, PKM, CHCHD2, SCUBE1

Column: 13287_2024_4106_MOESM1_ESM.pdf-1-CCNA2
Genes (31): ARHGAP11A, CCNB2, BLM, NDC80, CENPU, CDCA2, WDHD1, FANCD2, CDCA3, DIAPH3, CDC25A, SGO1, DUT, CDCA5, FEN1, ANLN, CKAP2L, BRCA1, NCAPG2, HJURP, TROAP, CPAP, BIRC5, HMMR, FANCI, NCAPG, CENPH, GMNN, ZWINT, RFC3, KIF22
